Gene lists read by software from the paper's tables and supplementary files (Rummagene). Names were converted to human gene symbols, whatever the organism studied; row order is not kept.

Genes (91): SIGLEC15 STAT4 FCRLB PCSK1 CXCR3 MOXD1 SOX17 RGS16 TMEM71 ICAM5 RGS2 FAM186B RTL3 RSPO3 IDO1 INSC GPR158 PSD2 MAP1LC3C AKAP6 WNK4 AVPI1 FCRLA MTSS1 RGS3 SERPINE1 NRG1 EFHC2 UMODL1 STC1 PODXL NR4A2 CPNE2 ADAMTS6 SEMA3A PCDH17 PDE3A HAS1 DENND3 FOXF1 IGFBP4 SPNS2 KCNN4 AOC2 EPB41L4B PDE5A MEX3A KNDC1 PPARGC1B SCUBE3 LINGO1 PEG10 DOK6 AREG DAW1 RP1 HAL ACSL4 C3AR1 STRA6 CD24 CA12 BEND5 XIRP1 KCNN3 SMOC1 FGR DNAH17 AKNAD1 TSKU LDB2 IL23A ITGAX PPARG LRRC55 IL6 SELE EPB41L3 KCNJ15 PID1 KCNE5 EFEMP1 FGD4 MAMSTR TGFBI ARAP2 IL10RA NAMPT CAMK2A CSF3 DACT1
Column: rmdopen-2021-001657.nxml--Gene
Caption: downregulated in a statistically significant manner with a fold change >1.5 into either direction (**table 1**)  All genes upregulated or downregulated by ibuprofen in the presence of IL-1β with FC ≥1.5 in either directionPPARGUMODL1XIRP1DACT1CSF2/GM-CSFPPARGC1BFAM186BSOX17MTSS1AKAP6PDE5ARGS2CAMK2AMAP1LC3CNRG1SELEFCRLADENND3FCRLBMOXD1SPNS2PODXLRP1IDO1SCUBE3KCNJ15SERPINE1PSD2LINGO1AKNAD1STRA6ITGAXKCNN3ICAM5FGD4KCNN4LRRC55CXCR3CD24FGRPEG10SIGLEC15CPNE2WNK4RTL3RGS3AOC2IL10RARGS16PCDH17GPR158IL23AHAS1IGFBP4IL6PDE3ASTAT4PCSK1ADAMTS6HALDNAH17CSF3AREGCA12INSCKCNE5LDB2DOK6DAW1TMEM71MAMSTRKNDC1EFHC2MEX3ATGFBIC3AR1EFEMP1NAMPTFOXF1AVPI1SEMA3ASTC1TSKUSMOC1ARAP2BEND5EPB41L3EPB41L4BACSL4NR4A2PID1RSPO3

Paper: PMC8438934
